Paper: PMC13008398
Source: Rummagene, which extracts columns of genes from supplementary tables. Genes are given as human symbols even where the study used another organism, and not in the table's order.

Column: v1.xml-Table_1-DNA_repair_genes
Genes (10): MYT1 TEP1 EP300 CUX1 FANCD2 PIDD1 RAD54L TREX1 ADNP SAMHD1

Column: Supplementary_material-Suppl.2-s2.xlsx-Sheet1-Unnamed_4
Genes (11): EP300 PRKN RAD54L CUX1 ADNP SAMHD1 MYT1 PIDD1 TEP1 FANCD2 TREX1

Column: Supplementary_material-Suppl.3-s3.xlsx-Sheet1-Unnamed_3
Genes (7): TREX1 PRKN EP300 RAD54L FANCD2 TEP1 SAMHD1

Column: Supplementary_material-Suppl.3-s3.xlsx-Sheet1-Supplemental_Table_2_Other_Genes_of_Interest
Genes (10): VNN1 SLC7A7 BRMS1 LGALS4 BTNL9 CCR9 DUOX2 GRIN2A CSMD1 RNASEH2B
